Gene lists read by software from the paper's tables and supplementary files (Rummagene). Names were converted to human gene symbols, whatever the organism studied; row order is not kept.

Genes (9): H6PD, AKR1C3, HSD17B2, PAPSS1, HSD17B4, HSD11B2, HSD3B1, PAPSS2, HR
Column: v1.xml-Table_1-Gene_high_vs_low_expression

Genes (8): PAPSS2, AKR1C3, HSD17B2, HSD17B4, HSD11B2, HSD3B1, H6PD, PAPSS1
Column: 12935_2026_4453_MOESM1_ESM.xlsx-Supplementary_Table_2-Global_proportional_hazards_PH_assumption_test_results_for_Cox_regression_models_across_genes_and_survival_endpoints_DSS_and_DFI

Genes (17): HPRT1, HSD3B1, HSD11B2, SRD5A2, HSD11B1, SRD5A1, CYP11B1, HSD17B2, HSD3B2, SRD5A3, H6PD, SULT2B1, POLR2A, STS, PAPSS1, PAPSS2, SULT2A1
Column: 12935_2026_4453_MOESM1_ESM.xlsx-Supplementary_Table_3-3A_Efficiency_and_annealing_temperature_of_the_Taqman_assays_used_for_quantitative_gene_expression

Genes (334): BEST1, INPP5J, CD53, NFATC2, PCDH10, SAMD9L, DNAAF1, SGCG, FAM86B1, ABCB6, SAT1, MAP1B, MAPK10, MET, ANKRD1, ADAMTS10, MXD1, SLC2A5, F8A3, EFCAB12, OSR1, CLIC3, FAM133A, CGA, PMAIP1, SLC45A1, CTNNA3, NDP, SLC20A1, SAA2, TLR6, TFEC, SATL1, AFAP1L1, ELL2, SSX1, SH2D6, FAM131C, TFPI2, KCNK3, CDC20B, DSCAM, SPOCK2, CNTN5, IFITM10, ATF3, CMYA5, HEPACAM2, KASH5, SDCBP2, CEL, RTN4R, DGKI, CEACAM20, TCIM, AKR1C3, DNAH10, CCNA1, NXT2, AKR1C2, OSGIN1, ZNF460, PDK4, GLRA3, GAREM2, ATOH8, CCDC160, NECAB2, MMP13, KEL, IGSF9, RTN4RL2, PLEKHS1, FRMPD1, MT1G, NANOS1, NUPR1, LIPG, NOCT, AREG, DNAH3, LSMEM1, FABP4, CXCL1, WNT2, ANKRD61, SAMD11, HSD11B1, ABCG2, TMEM40, SCG3, MYL4, HEPH, IL7R, RSAD2, SCGB1D2, TM4SF4, SERPINF2, SRXN1, KCNJ5, ADCYAP1R1, STX11, GPR55, LPL, ADCY10, IL6, MYO16, CYP19A1, NXF2, COL1A2, STEAP3, SPANXN1, CCNB3, SH3TC2, CXCL11, TNFRSF8, GRM1, GPIHBP1, TNNI1, MLLT11, DACH2, NRCAM, TRIM54, VGF, CD14, CD200R1, CAPN6, PGK2, LGSN, RAG2, TNFSF9, CFAP43, STAC2, SPP1, ASGR1, NLRP10, SLC30A1, OVOL3, LVRN, ELFN2, TNN, AQP2, HMOX1, MYT1, OR56A3, FAM219A, TM4SF1, SRRM3, HSPA6, PLCXD2, TMEM86A, ISM2, RBM11, EPHA10, RC3H1, NR2F1, CXCL8, PI3, SELENOK, EFHD1, NCK2, FOSL1, GDF15, MAFF, SLC46A1, PHEX, PGA5, CLEC19A, FAM153A, GALNT5, ENHO, SLC5A11, GBP5, DHRS2, FXYD7, GPNMB, ABCG4, RGS7BP, RASD1, SLC14A2, GPM6A, DDN, ZFAND2A, ATP13A4, PDE4A, P2RY1, GREB1, FICD, ADAMTS4, FNDC10, MPZ, TMEM269, CCL2, BLVRB, CRY2, LRRC4C, P4HA3, ELAPOR1, ID1, H2BC11, LDB3, ABCA13, TMEM108, ZNF805, DCAF4L1, ADGRE2, AMY1B, NAP1L2, CCN2, MYH11, ZNF486, ASB15, F12, CHGA, CD52, ERRFI1, CTH, DDIT3, CYP2A7, KBTBD8, SLC46A3, KANK4, HOXD8, ZNF835, EGF, TMEM130, ENPP2, PRDM9, CYP4F3, WNT6, LRRC2, SCGB2A1, PLA2G4C, SPEF2, PPP1R15A, PACSIN1, GADD45A, EAF2, SMO, H2BC18, CIB3, TEX13C, FRMD4B, DYNC1I1, KCNC4, FLT4, ARR3, IRAK3, TMEM98, ZNF699, RTL5, GRAMD2A, SERPINB8, LRP1B, ENC1, BACH2, RHEBL1, LY96, AKR1C1, MEOX1, AKR1B10, PLXNA4, OSBPL5, RASSF10, SYT8, CLTRN, TDO2, RAB9B, GDNF, NR1H4, SIM1, YIPF7, DNAJB9, DLGAP1, SAMD5, DENND2C, PCDH17, APCDD1, AXDND1, STYK1, GRIK2, TTLL7, NR1D1, RGS2, AFP, KCTD16, RELT, TCF23, ZNF423, DGKG, GJA1, CCR4, UCHL1, RASL10B, MT1F, MLXIPL, COL4A3, HELB, ULBP2, ARHGAP25, GPR27, CD55, ABCC2, HS6ST2, AGTR1, SLC1A2, NLRP1, SDE2, RIT1, FAM124A, CXCL2, HOXB13, SCUBE2, ZBTB20, GCNT3, SLC12A8, CELF5, HES2, SOX6, FPGT-TNNI3K, DIRAS2, LURAP1L, SLC7A11, CLDN6, PTX3, GPAT3, ZACN, CA12, RUNX1, ANKFN1, HTRA3, GPX3, TBC1D30, HRG
Column: 12935_2026_4453_MOESM1_ESM.xlsx-Supplementary_Table_5-5B_Differentially_expressed_genes_upon_72h_incubation_with_10_nM_11KT_compared_to_control

Genes (369): EPPIN, IDO1, GDF15, GCNT3, ARHGAP25, NR2F1, AFP, PLCXD2, KANK4, GRK7, AKR1B10, TEX13C, SRXN1, EPPIN-WFDC6, CYP19A1, SAMD5, GYG2, DNAH10, SLC26A7, SH2D6, GNG4, ATP13A4, SCGB1D4, CEACAM20, CLMB, VEGFD, FAM124A, SLITRK6, PPP1R1A, PDCL2, EPB41L3, ATP10B, AGTR1, A2M, FKBP5, TTLL7, TMEM59L, DYNC1I1, RASGRP3, MAB21L4, CD163L1, EFCAB12, KBTBD8, OPRK1, SAA2, OSR1, MAGEB3, TFEC, MXD1, CXCL8, MLLT11, CPLX2, ACVRL1, COL4A3, ELFN2, SLCO2B1, FAM153A, ST6GALNAC5, CCNB3, PRDM9, CPXM1, CTTNBP2, KCNJ5, DACH2, ADGRE2, VSIR, ZNF805, BCL6, P2RY1, SH3TC2, CTH, BCAN, GRIK2, CYP27A1, SPATA31G1, KCNC4, DSCAM, HTRA3, BACH2, DKK2, HTR1F, MAP1B, CA12, BEST1, TMEM269, TBC1D3D, ENC1, DDN, SSX1, CPB1, BAIAP3, SNPH, DLX3, EAF2, LIPG, ADAMTS14, FAM78A, AKR1C1, WNT6, RORC, CCR4, SEMA3D, NR1H4, RHEBL1, ADCYAP1R1, DHRS2, CD55, ENPEP, NOX5, CRYAB, OSGIN1, CCN2, NECAB2, KCTD16, ELAPOR1, RAG2, SOWAHA, FLT4, ULBP2, MPZ, TLR6, EPYC, IFITM10, SCGB1D2, SHISAL1, TRPV6, CACNG4, PPP1R15A, DGKG, OR56A3, LVRN, LTF, NUPR1, ZBTB20, SOSTDC1, SAMD11, CRYGS, COL5A3, SLC15A1, AQP2, CIB3, MT1G, RSPO3, NDP, CNTN6, PABPC1L2A, SLC1A2, NFATC2, RGL3, PCDH17, GAREM2, GPM6A, COL1A2, MUC13, TNFRSF8, TBC1D30, NXF3, VILL, PLAAT4, ST6GALNAC1, SPANXN1, FAM131C, ANKRD30B, ACSS1, SLC5A11, TDO2, CD52, CCNA1, NLRP10, AKR1C2, SMO, RGS2, NAP1L2, SAT1, SLITRK2, KLC3, ENPP2, GDF6, GREB1, KEL, ENPP3, PLEKHS1, STAC2, SPEF2, SPINK2, PGA5, LRRTM4, KCNB1, CD22, TMEM40, HGFAC, TNFSF9, ZACN, WNT2, SPTA1, FRMD4B, SPP1, FPGT-TNNI3K, DIRAS2, NPR3, LYG2, POU5F2, PGK2, ZNF460, CDH16, CNTNAP5, ADORA1, ST6GAL2, PDK4, HMOX1, CDCA7, ADAMTS4, XKR3, SLC1A3, SLC20A1, USH1C, PI3, SIM1, DCAF12L1, FABP4, WFDC6, CAPN6, HEPACAM2, KASH5, TMEM130, SSC5D, NR1D1, AREG, GPX3, ANKRD20A1, PGA3, EFNB3, SCGB2A1, SCN4B, CXCL11, TESC, MYO16, GJA1, EGF, SAMD9L, GDNF, MEOX1, SGCG, MYT1, PEAK3, TSHZ2, OCA2, GADD45A, ACSL6, ACP3, PRSS23, RASSF10, SLC12A8, F3, SLC2A5, DEFB132, TENT5C, THSD4, MYOCOS, CAMK1G, ZNF662, FRRS1L, HRH2, MXRA5, DNAH3, CLPSL1, HSD11B1, RTL5, GPR27, SOX6, OLFML2A, CXCL2, FXYD7, MC4R, CRY2, CD14, PWWP3B, FOSL1, ISM2, AKR1C3, ZNF486, CDH23, IRAK3, TCIM, AMY1B, DGKI, RSAD2, IL7R, NLRP7, TRIM54, GPNMB, ADCY10, SLC44A4, ELL2, ESYT3, H2BC11, DOC2B, FAM184B, RTN4R, ATF3, ARHGDIG, CMYA5, BANK1, SCIN, LEFTY1, SYPL2, PCDH10, GLIPR2, ABCA13, GPIHBP1, MT1F, MYH14, H2BC18, ZNF423, PLXNA4, TRPC5OS, STX11, CGA, PPFIA2, CFTR, AKR1C8, SYTL4, SUSD5, GPR15LG, ARMH1, STYK1, LHX1, ANKFN1, UCHL1, CLEC19A, RGS7BP, RASL10B, MFAP4, KCNMA1, UNC5B, AFAP1L1, FAM219A, WDFY2, GRM1, OPRPN, SAA1, PACSIN1, SERPINF2, SLC7A11, CEMIP, STEAP3, NRCAM, ID1, ATOH8, LURAP1L, ZBTB7C, RCOR2, ABCA12, HRG, TG, DMBX1, PDE4A, CHGA, CNTN5, RASD1, SCML4, MMP13, CUBN, SLC14A2, ZNF699, CD86, SDCBP2, EFHD1, TBX10
Column: 12935_2026_4453_MOESM1_ESM.xlsx-Supplementary_Table_5-5C_Differentially_expressed_genes_upon_72h_incubation_with_10_nM_DHT_compared_to_control

Genes (320): SLC2A5, GPR15LG, EFNB3, SLC34A3, RTN4R, HSPA6, OLFML1, ANKFN1, PPP1R15A, NR1H4, CFAP43, FLT4, TDO2, MEOX1, LURAP1, SRXN1, SLC26A7, SH3GL3, COL4A3, CYP4F3, TERT, ADCYAP1R1, NLRP10, NR2F1, RCOR2, CAPN6, CPB1, SAA1, APCDD1, SELENOK, PPFIA2, CCDC180, EFCAB12, GPM6A, SGCG, CYP19A1, RAB9B, SCGB2A1, CD52, GPNMB, GCNT3, ZNF486, PACSIN1, BANK1, GTF2IRD2, LURAP1L, CXCL11, HTRA3, ID1, DEFB132, SLC1A2, MYT1, MT1F, SCG3, CA12, CIB3, LRRTM4, LIPG, SOSTDC1, NANOS1, CCNB3, FAM86B1, IRAK3, GPX3, TBC1D30, PLXNA4, NECAB2, AKR1C1, TEX13C, GIPR, CXCL2, SAA2, CD55, GJA1, C4A, KBTBD8, FAM131C, ARHGAP25, KRT5, TMSB15A, RTL5, AKR1C2, TNFRSF8, CRYAB, FBXW12, CSDC2, EPHA10, ELL2, P2RY1, ADAMTS10, RASSF10, PLAAT2, RASL10B, STAC2, COL1A2, SLC45A1, HRG, DMBX1, PDE4A, PLA2G4A, FABP4, RBM20, CNTN5, USH1C, AREG, NDP, ENC1, CHGA, TM4SF1, OR56A3, MXD1, GREB1, PI3, ST6GAL2, ATF3, SOX6, ANKRD1, PRDM9, ANKRD61, HES2, CRY2, KCNB1, CTTNBP2, TNN, SDCBP2, ZAP70, SLC15A1, HMOX1, PLCXD2, SAMD11, NR1D1, SCN4B, SIGLEC1, PGK2, MAP1B, ADAMTS14, GAREM2, CDH23, EPB41L3, DOC2B, RSAD2, SLC20A1, ERRFI1, SAT1, SLC5A11, RGS7BP, ADGRE2, UCHL1, DIRAS2, ACP3, SLC12A8, ANKRD46, ULBP2, ENPEP, STX11, AQP2, ENPP3, AKR1C3, SERPINF2, CCN2, TMEM108, KCNMA1, CAMK2N1, SLC46A3, EPYC, CD163L1, WNT2, FAM124A, RASD1, ADAMTS18, ATP10B, PPP1R16B, TRIM54, GRM1, MFAP4, IFFO1, SLC14A2, PLEKHS1, KASH5, TMEM59L, FOSL1, ZNF805, NPR3, FAM219A, MUC13, NXPH4, CXCL8, SAMD9L, AFP, PCDH10, MC4R, EGR1, ZBTB7C, FRMD4B, SPP1, PDK4, SDE2, NRIP3, PLAAT4, LTF, CYP27A1, CRYGS, BLVRB, GPR39, PRG4, GADD45A, CLTRN, TFEC, ADAMTS4, FICD, CLEC19A, LVRN, P4HA3, DGKG, ZNF423, IL7R, SMO, RAG2, PPP2R2C, GNG4, NUPR1, SLC1A3, CPXM1, AMY1B, MYH14, ERBB3, SLC5A9, AKR1B10, SYTL1, H2BC11, STEAP3, ITPR1, HEPACAM2, SLC7A11, ELFN2, FKBP5, SPEF2, CGA, PCDH17, ZNF460, PDCL2, ZNF699, DACH2, TLR6, HSD11B1, KCTD16, RASSF5, RAB42, DKK2, DNAH3, OPRK1, NRCAM, NAP1L2, KCNC4, GDF15, SUSD5, ABCA13, ISM2, ZNF112, GRIK2, CNGA4, FXYD7, DYNC1I1, MLLT11, XKR7, RHEBL1, ATP13A4, DHRS2, SCGB1D2, DDIT3, KEL, CXCL12, IFITM10, NHSL2, TCIM, SLC26A3, ZNF619, AFAP1L1, TNFSF9, EPPIN, SSX1, BEST1, BARX1, STXBP5L, MYO16, FAM133A, GSDMC, TMEM130, DDN, SH2D6, ADCY10, MPZ, WNT6, CDC20B, CTH, MYL4, TTLL7, OSGIN1, RGS2, CCNA1, SH3TC2, H2BC18, IGSF9, AXDND1, OPRPN, SNPH, STYK1, SHISAL1, TMEM54, MYOC, GDF6, THSD4, SYTL4, EFHD1, CPA5, SYPL2, GYG2, IL12RB1, CAMK1G, ATOH8
Column: 12935_2026_4453_MOESM1_ESM.xlsx-Supplementary_Table_5-5D_Differentially_expressed_genes_upon_72h_incubation_with_10_nM_11KDHT_compared_to_control

Paper: PMC13791690
